Paper: PMC5706003
Source: Rummagene, which extracts columns of genes from supplementary tables. Genes are given as human symbols even where the study used another organism, and not in the table's order.

Column: jcav08p4011s4.xls-TUMOR-SPECIFIC-Unnamed_2; jcav08p4011s6.xls-sample_frequency_tumor_specific-Table_S6_The_mutation_frequency_of_samples_with_tumor-specific_heteroplasmic_mutations
Caption: Table S4  Click here for additional data file
Genes (14): NR4A2, MT-ATP8, MT-CO3, MT-ND2, MT-CYB, MT-CO2, MT-CO1, MT-ND5, MT-ND6, MT-ND4L, MT-ATP6, MT-ND3, MT-ND1, MT-ND4

Column: jcav08p4011.nxml--Gene; jcav08p4011s5.xls-TUMOR_SPECIFIC-Table_S5_The_number_of_tumor-specific_synonymous_and_nonsynonymous_mutations_in_different_genes
Caption: mutation frequency of genes and found the top 6 genes of tumor samples were DLOOP(4**1**)  The number of synonymous and nonsynonymous mutationsND4ND1ATP8CYTBND5ND2ATP6COX3ND3COX1ND6COX2ND4L
Genes (13): MT-ND3, MT-ATP6, MT-ND6, MT-ND5, MT-CO2, MT-ATP8, MT-CO1, MT-CYB, MT-CO3, MT-ND1, MT-ND4L, MT-ND4, MT-ND2
